Paper: PMC12308517 (part 4 of 4)
Source: Rummagene, which extracts columns of genes from supplementary tables. Genes are given as human symbols even where the study used another organism, and not in the table's order.

Column: CB-006-D5CB00171D-s002.xlsx-merge_all_volcanoes-Entry
Genes (1755): PUM1, KPNB1, MGST3, API5, KIF11, TAF15, EMP3, YIPF3, PIGK, UQCC1, SRRM2, ARV1, CCAR1, UBE3C, CDK1, RAB2A, SLC30A5, COQ9, UFD1, MAP4, AP2S1, JMJD6, KRT85, MCAM, ELAVL1, PRPF31, ALG6, SDC1, DDB1, PPT1, FAM3A, HNRNPR, SFXN4, ZMPSTE24, PSMD6, ABCB8, PRDX5, EGR4, ACTN1, SCO1, PLOD3, EIF1, PRPS2, GDPD1, SOAT1, PTMA, ACSL1, RAB5C, RAB5A, SRP54, SETD3, PSMD7, HNRNPM, NTMT1, MCM4, UBE4B, GHDC, STX12, ASPH, EEF2, RFT1, COPZ1, ELOB, POLR2B, LMNB2, ACSL4, OMA1, CSN2, TMX1, GNAI2, GPAT4, TPT1, HMOX2, DCUN1D5, TIGAR, PUF60, PTK7, ERMP1, BCL2, NDRG1, AP3B1, RDH13, NISCH, PPIH, FSCN1, CKS1B, NUP58, ATP6AP2, LMAN2, TWF1, YKT6, PHB2, VDAC3, RIOK1, ARL8B, RTCB, GRWD1, GTF2I, GLRX3, POLR2C, GNAI1, EMC4, KIF5B, RAB8B, HSDL2, HCFC1, NOC4L, MCU, CHUK, STX7, POF1B, XPO6, PRMT1, IST1, FUBP3, RALB, FBXO7, ACOT7, NAA50, CIAO1, MYH9, ADH5, VAMP8, RCE1, TOMM7, NUP37, SARNP, SRSF6, CLPB, CFDP1, CLIC4, CPNE1, ALDOA, OXSM, VPS25, CD320, MSI2, EPHB4, GSTK1, CAPZB, TIMM10, PFDN6, EMC10, DUS3L, NASP, G3BP1, BTAF1, PAM16, CLPP, EIF3H, MPP2, CPT2, RPAP3, ATP5MG, DOLK, RFK, RP2, DR1, COG5, NIT2, NEMP1, CLGN, HSPA9, TAP1, CLN6, LMBRD1, ERO1A, CKLF, CSTF2, PDS5A, TTC1, SPHK2, SNRPD2, RAB9A, MYH10, PEX19, RBM22, PNKD, MCMBP, CSRP2, RHOB, ACAT1, NAA15, ILF2, RPRD2, P4HA1, RTRAF, CORO7, SPRY4, SRP14, PTCD3, HSPB1, RAP2B, HEY2, UBA5, CISD1, MTOR, APH1A, SNRPD3, IFT27, NFU1, PPP6R3, ECE1, DGKE, MYG1, RDH11, UBE2A, BOP1, TACC3, IPO9, SUPT6H, CTSA, ADCY9, OSTF1, TKT, SRSF5, CPT1A, GOPC, PEX3, NXN, IWS1, MIEF1, STX3, UGT8, NDUFAF1, CLDN1, HK2, NPC2, PIR, STT3B, VMA21, TMUB2, KDM3B, TBCE, MBD3, UBA6, DSG4, PIGS, MCM7, WDFY1, DNPH1, TSNAX, ANO6, PGM2, DSG2, TRIM4, DDOST, CDK5, PTGR3, DHRS1, VWA3B, NOLC1, SRSF2, EMC8, HMGB2, FADD, ZC3H4, KIFBP, EDC4, PEX16, TP53RK, DCXR, GFM1, PCBP1, EBP, CD151, SNX4, PABPC1, NUCKS1, CRTAP, DDX6, EMC3, ERG28, ATP7A, BRAT1, MGST1, SRRM1, ARL15, ALG9, STX16, SPAG1, TDRKH, ICMT, DAG1, TECR, SLC43A2, GMFB, PHF6, PLOD2, DIS3, ALG2, SMC3, YIPF6, UBA1, PDCD5, GFPT2, GSK3A, ABCC4, ASH2L, EEF1G, APEX1, SPCS3, SYPL2, GDAP1, CDC37, PLP2, UCK2, BUB3, PLS1, STRAP, CARM1, MAIP1, NOC2L, TRUB1, REEP5, SRSF4, HTRA2, PGAM1, PCBP2, GSTP1, DEK, SLC31A1, ATRX, MEMO1, MMGT1, TRIM28, NAGPA, DEGS1, PTCD1, LSM3, GANAB, SDC2, APEH, CD9, CHP1, G6PD, CALD1, SLK, CERS4, BCCIP, OSBP, SRRT, ALDH2, COG3, FKBP7, DLD, CPSF6, VAPB, RAB3A, ACTG1, PIN1, ABHD6, MCM5, COQ6, RAB1B, LIN9, ARL1, NCDN, CWC22, PDPR, PABPC4, HNRNPF, PVR, GRHPR, CD46, PFDN1, CHDH, AIFM2, P3H1, MCM6, LSM6, ADK, PSME3, SNX9, SNX12, TMPPE, PEMT, MAT2B, GRB2, CNOT9, PRORP, RBM8A, ALG1, CTBP2, DDX46, TNPO2, RTCA, MPZL1, DCPH1, RAD18, BAX, FUS, SRSF1, TNPO3, TPP1, STX5, PLTP, GDE1, CD58, ITPA, GLOD4, MAPK1, DDX1, EMC7, MYADM, DDAH1, RCN2, UTP25, HOOK3, EIF3G, KDM1A, HINT2, OPA3, RBM12, ZMAT2, PFDN5, HDGF, SF3B4, NOP58, NUCB2, PCNA, CPVL, ATP5ME, FAF1, COQ8B, FTO, MTDH, PSMD4, SMU1, DSG1, TMEM9, KRT35, TBCA, TUT4, SLC30A9, PLIN2, TPD52L1, PPP2R1A, BCAP29, TSN, SFPQ, PISD, DNM1L, MOGS, NONO, VPS45, UQCRH, DRG1, LDHB, PRDX1, SYK, MSTO1, MTA1, YRDC, SRPRA, MGARP, GSPT2, SF3B3, H2AC25, ZC3HC1, CD99, SAE1, APOL2, TMX3, TMX2, COPS8, FHL1, COX15, GHITM, EXT2, MFAP3, LSM7, SLC67A2, SND1, GPX8, CSNK2B, CERS1, ATP5PD, MCCC2, TIMM29, AIMP1, GPN1, MFN1, ENAH, SF3B6, PSMG2, SCRN1, PIGT, DDI2, HEXB, MAP1B, RAB1A, GNAQ, IPO8, HACD3, RNFT1, HK1, AUP1, GNPAT, TIMM44, TRAM1, DDX5, THEM6, ALDH5A1, RRBP1, MIGA1, HAX1, BET1, ACBD3, GGA2, SUN1, WAPL, RHOT2, RAP2C, ROMO1, TMUB1, DHRS7, NOSIP, ITM2B, HDAC2, TRIP12, STK26, HDHD5, ATAD1, ODR4, UQCR10, SVIP, PYGL, ADCK1, STIM1, PARL, TRAPPC14, XPO1, SKIC8, OGA, DCAF7, COX20, CD2AP, GOLM1, HGS, MSH2, SMAP1, SUMO3, C5orf15, TMED3, FITM2, CYBC1, TBPL1, BID, AHSA1, PTGR2, HMGN1, AP3D1, C1QBP, ETFB, TYRP1, AP1B1, PXMP2, NUTF2, IRS4, RDH10, PGM3, STX10, STT3A, TIA1, VPS28, PDK3, G3BP2, NME2, EIF3I, NMT1, VDAC2, OSTC, SACM1L, NMD3, PCCB, ARL3, MYORG, PRDX2, MTAP, PPM1F, AP3S1, NTPCR, GSTM3, TXNRD2, SET, ABCD2, TFB2M, RBBP7, CPSF2, SDHA, PYCR2, EIF3A, NOP56, RNF13, COPE, UBE2S, ILF3, TRMT1, SEC13, DDX21, NDC1, SUMO1, VPS35, AAGAB, DHRS3, PTPA, PSMG3, AAAS, HDDC2, KYAT3, LARP7, EXOC2, CDK4, VTI1B, RBP2, EEA1, GRIK4, GGCT, DECR1, ITM2C, TRMT11, TPP2, AP2A2, TCAF1, PAK1, HCCS, UQCR11, CLN3, ABCE1, PPID, MFSD8, RBM26, DNAJC19, PEPD, DPM1, CAB39, BUD31, PEF1, ARL2, TPM4, MIPEP, TBCD, PLPP3, NAMPT, HEBP1, SCPEP1, TMEM259, EIF3B, HNRNPL, RAC1, TKFC, CANT1, STMN1, KDELR3, ISOC2, RAB6A, ARCN1, AP2B1, OCRL, EMG1, BTF3, FIS1, RFC3, COG7, RAP1A, DDX50, TOMM34, CADM1, XRCC6, CYCS, XIAP, TMED9, TMA7, CELF1, CHERP, GNA11, LMBR1, FAM3C, VDAC1, NUDT5, BAG3, RHOC, NIPA2, PDCL3, PDZD8, MCUR1, COX7B, CRKL, NFS1, PLEC, IGSF8, KLC1, ARIH2, FBXO22, RCN1, HYOU1, SRP72, PODXL, MFF, DHCR7, SRP19, DLG1, TAMM41, BSDC1, NPC1, DRG2, UBE2N, PLCG1, LSM12, GET4, LMF2, PARK7, PA2G4, SMC4, RBM14, GAMT, CNP, GPD1L, RAC3, B3GALT4, UBL5, ACTB, COPS7B, DCP1A, SLC61A1, RHOT1, PRPF19, FKBP4, HMGB1, TTC27, GALK1, DAD1, BPNT1, DTD1, RTF1, OSGEP, TIMM22, RBM25, LMNB1, ETHE1, PSPC1, OPA1, MAP2, UQCC2, HMOX1, EIF3L, POLR2G, APLP2, THOP1, RFC5, CAMLG, CUL4B, DFFA, UBR7, GNPNAT1, AP2M1, SLC30A6, PARP1, PLOD1, GGH, TWF2, HMGCL, NUCB1, TES, CSN3, TTYH3, ITGAM, CRLS1, IL3RA, MLEC, FKBP2, CDC45, TFAM, HSDL1, H1-0, PSMD8, DPM3, MGAT2, ERP29, HINT1, ACOT9, SCO2, RBBP4, HMGN2, VCL, AAMP, UBE2T, KRT34, ENPP4, RIF1, TRIR, HNRNPU, GPM6A, ACOX3, COX17, SF3B5, ASAH1, PEBP1, SSRP1, CTBP1, RAB13, NPTN, GLDC, ISYNA1, DERL1, RAB4A, QTRT2, LYN, CDK2, SORBS3, EFHD2, GINS3, NKAP, SUPV3L1, PGAM5, RNPS1, SGPP1, ADAM9, ANXA7, PTPRJ, ESYT2, GOSR1, NUDC, AGK, CHID1, UQCRC1, SMAD4, PTPN2, RAB32, BAK1, HEBP2, NUP35, SYMPK, FADS2, UFL1, RHOA, VAT1, PRPS1, GINS4, COMT, SCFD2, BCAT1, FANCI, SNX2, SCN2A, WDR12, ARPC3, MTFP1, NSF, EXD2, ECH1, DDX20, HUWE1, CNBP, BET1L, H1-10, LMAN1, RAB35, RGS10, CDIPT, EIF3D, PELO, PHF10, CIRBP, PPIL1, LSM4, MSH6, SCYL1, USP9X, CBX3, PPP5C, MBOAT7, COASY, SNX5, NAT14, FAS, TGM3, STAT3, GIPC1, DHDDS, RINT1, ATXN10, BCAT2, NBEA, XPO7, U2SURP, SPG7, ATG4B, BAG6, SLC30A7, TSFM, SCAP, CLCC1, BST2, MFSD1, RBM39, PDIA3, SBNO1, TELO2, TOR1B, COX5A, BNIP3, RAB36, XRCC5, EYA3, PDE6D, RAB8A, CTH, PPIL4, COG8, APOO, SMC2, COQ3, TOR1A, ZPR1, TIMM23, PAIP1, SPCS2, MFN2, COQ8A, TPMT, ALG11, LDAH, SFXN1, ATG9A, ALDH18A1, PKP1, RHEB, PAK2, RTN3, CUL3, SPAG9, MTPN, AHSG, NDRG3, GRSF1, SDHB, DHRS4, SAAL1, ANXA2, CKAP4, UFM1, SELENOT, SF3A1, PNPO, SMDT1, TOMM22, STUB1, BZW1, DCTN1, ARPC2, SLC25A26, MAL2, DDX42, COX11, SLC25A14, PPME1, POLR2D, RPN1, ATP5MK, RFC4, CUL1, EMC2, DESI2, SPG21, WDR1, CDS2, RSRC2, LASP1, UMPS, CHPT1, HNRNPK, ALCAM, IDH3B, RAB12, FKBP5, WDR82, HACD2, SNX6, CPNE3, ABI1, RPN2, DNMT1, DHFR, GET1, GLRX5, EIF3K, YIPF4, RBBP5, PREB, UBE2K, SUPT5H, SUMO2, MCTS1, ADRM1, WDR41, TOR3A, GNA13, EIF3F, GCN1, CSDE1, AJAP1, MSMO1, UFC1, PTGES2, POLR2I, IPO4, VMP1, PPM1G, ALG5, COIL, SRP68, MED23, DRAM2, SGTA, PPP1R12A, EWSR1, ASNS, CCNH, NUP98, KDSR, SLIRP, PI4KB, HM13, GLTP, PGP, PIGO, PBDC1, YIF1B, PSME1, SURF4, NRBP1, NME1, ADD1, CMC2, GMPPA, NUP43, DCAKD, DHX40, GSTO1, NUDT21, COA3, KLRG2, TPD52L2, OCLN, AP1M1, DDX18, SLC44A1, SDK2, GLMP, DCD, ZW10, ACSL3, TXNRD1, RABL6, BLVRB, CERS2, GPT, BLMH, ARF4, CHD4, TOM1, RDH14, PREP, EXOC4, OAT, GYS1, CASQ2, TMED5, USE1, ILK, RBM17, SKP1, TMX4, UAP1, AGTRAP, TOMM20, ANXA1, COPS7A, SRSF7, PEX14, DDX23, CERS6, NDE1, ILKAP, PSMG1, PCCA, RAB3B, NKRF, PPIE, LARP4, TXLNA, ZWINT, STX17, IMPA1, PTGFRN, MRI1, DCTN2, PNPT1, DUS2, BPNT2, PHGDH, GGT7, TTC4, SNW1, SLC25A32, TRMT6, CCNK, SART3, VAMP2, FEN1, SNX27, PIGW, DCTN3, BZW2, STX4, TIAL1, NUBP2, TMED1, DUT, REEP3, BRD2, IGF2R, SSBP1, UFSP2, ECSIT, OLA1, BCAP31, HBB, NSUN2, RAP1B, SBDS, LDHA, YIPF5, BCAS2, CKAP5, SNRPD1, ABHD5, CLCN3, MCAT, UBE4A, RTN4, CIAO2B, OXSR1, SHPK, PMVK, COPG1, ATG7, TMED4, PSMD2, PSME2, BROX, CSTF3, MTCH2, PAFAH1B1, TPM3, DLG3, QSOX2, ECI2, EIF3E, NOP9, PPP1CA, SYPL1, GAA, ANXA6, STON2, ACSL6, ABHD3, CUTA, CALU, IDH3A, SSU72, EGLN1, GMPPB, SELENOI, WDR4, CLINT1, STAT1, GRIK1, KRT82, SYNM, BPHL, ACOX1, GNB1L, ADIPOR1, EEF1D, NUP88, FMC1, AMFR, OGT, EXOC5, NAA10, NPLOC4, MECR, HDHD3, SLC33A1, QPCTL, COQ5, AIP, PTPRA, PPP4C, TTC19, UBXN1, GRK6, ACLY, TEX2, LGMN, RAD21, TXNL1, CCNB1, AP3M1, PDIA4, COA7, RSU1, NUP85, ALG3, PRDX6, MPC2, NUP93, DPP3, SUN2, CWC27, UBXN7, NEFL, PUS7, RAB7A, GMPR2, PON2, UQCRQ, MOB1B, RNF40, REEP6, CD276, SELENOK, QDPR, GAR1, SF3B1, PPIB, DCPS, UBE2M, SYNC, CHTOP, CSE1L, NUP50, MICU2, SLC25A10, SRSF3, RPL14, STK39, MUL1, F11R, COTL1, PDCD6, SC5D, GPM6B, CNOT1, NCBP1, COPB2, MCCC1, NT5C3A, MIF, RSF1, LMNA, UGDH, HSD17B10, VPS4B, RACK1, IPO11, ORC5, KHDC4, GCDH, IFT25, WDR77, PLPP6, IDH3G, TLN1, PEX13, GCSH, CCAR2, FZD7, HPRT1, BRD4, STIP1, SPTBN1, ACAD9, HNRNPC, RNF5, RAD50, XPC, HINT3, MTFR2, IKBIP, GLMN, TPRG1L, HDAC1, RRP1B, GNAI3, LIN7C, LYRM7, TIMM50, CDS1, COX18, NRM, RIDA, MGST2, SCD5, ZFPL1, SIN3A, LTN1, TPBG, NENF, CDK6, LETM1, PLD3, ANXA5, AP1G1, WDHD1, CBR1, RCC2, RMND1, TM2D3, MTX1, CENPU, ENY2, FAHD1, SNX1, RRP12, RAB29, ACOT2, ORC6, RALY, ABCB7, LUC7L, RBMX, SCP2, STAG2, AMOT, LAMP1, FUBP1, NUP62, NEFM, PSMD1, SV2A, MMAB, EFNB2, RRP1, VAMP7, ERH, LDLR, PMPCB, IGF1R, MPI, GPX1, COPS5, CAP1, SFXN2, EMC1, HELLS, EEF1A1, VPS29, RGS11, ETFA, ATP7B, DDX3X, EIF3M, TIMM21, FKBP8, EHD4, QKI, XPOT, RFC2, SNX3, GCAT, EMD, PPIA, TLE3, ASIC1, SLC25A30, CNST, HEXA, GOLM2, GPAA1, SRPRB, IDE, ARPC5, CERS5, COQ7, EI24, PTBP1, ATP5F1E, COX14, SF3A2, HACL2, SCYL2, AURKAIP1, PGM1, PTTG1, CPSF1, CCT6A, MCM2, ALG8, P4HB, ERP44, ARF6, MTCH1, PPM1L, AZGP1, AGPS, RAB10, SLC25A15, RAP2A, PANX1, RTN2, EMB, ARL6IP5, SURF1, TTC38, MICOS13, NCLN, NPM3, SUMF2, LEMD2, BDH2, ATP5PO, MAVS, STOM, DSC1, UBXN8, FLNA, TBCB, HAT1, PSIP1, THOC3, UQCRB, FKBP3, CD81, PIGU, RAB14, YIF1A, ATP6V0A1, ISOC1, PNISR, PYGB, PPIF, UQCC5, COX16, G6PC3, PCNP, MCM3, MRE11, INF2, TIPRL, RNF20, ANXA11, SELENOS, FABP5, CDV3, KRT38, GBF1, ABCD3, CD47, RAB24, PSME4, NCEH1, RAP1GDS1, EMC6, TOP1, NAF1, SNRPA, TMED7, GPAT3, RER1, LAMP2, EEF1B2, DHX9, MYL6, HEY1, COA1, GNS, VAMP4, JTB, PFDN2, SMARCB1, RAN, ARF5, PIGG, SAMM50, CALR, GFPT1, RBX1, MYCBP, UBA3, SRSF8, KRT86, CCN6, PRDX4, RCC1, JAM3, COPS6, TIMM13, POLR1C, NAAA, CNDP2, TPD52, TRAP1, MOXD1, RAB5B, PIGH, MMS19, PGK1, AASS, SYAP1, TBL2, IPO7, CNPY2, UBE2O, NAA25, PDIA6, CNIH4, RAB18, FAF2, DPH5, CD82, UBAC2, FNTA, CISD2, CMC1, TFRC, JAGN1, ACTN4, KHSRP, ARMC1, MYDGF, RAB23, ORC4, COX6C, TMED2, ATG3, SF3A3, ACAA1, KRT83, FDPS, SCFD1, LSR, SYVN1, KRT36, SPART, SLC30A1, PKN2, CIP2A, PIN4, ZYX, CAV1, IDI1, PHB1, PRAF2, IFIT5, DDX17, TCEA1, VTI1A, PRKDC, PSMF1, STK4, REEP2, RBM4, FLOT2, DBNL, DENR, AIG1, CTCF, TRNT1, VAMP3, ATP6V0C, DDX54, COPG2, ESYT1, RTN1, ACACA, VASP, POP1, CNIH1, CYB5A, HADHA, VPS4A, PTPRF, AP1S1, STX8, CLU, ENPP1, XPO5, AHCY, PCID2, UBE2Z, CDC42, SMC1A, HIBCH, MRC2, TFG, DNM2, PABPN1, COPB1, MTA2, ENSA, ECD, UBXN4, ARPC4, HMGB3, EXOC7, CAND1, SHOC2, SLC44A2, ABCB6, HIGD2A, RALA, PRRC1, TRA2B, EHD1, IPO5, RAB3D, WDR18, SESN2, EXOC8, RAB34, TMBIM4, PRDX3, PPP1R3A, STAM, CUL2, UQCRC2, GOSR2, MGME1, ECI1, OTUB1, MXRA7, SON, CNN3, LBR, PDE12, CCDC6, AGFG1, AKAP1, TMTC3, CLPX, AIFM1, DKC1, MT-CYB, TMF1, CAND2, MED24, BRK1, SCRIB, PTH2, SEC63, VAPA, RRAS2, RO60, NCAM1, ACADM, SREK1, H2AZ1, PSMD3, SYS1, TOMM40, DHX15, HADHB, CNNM3, SAR1B, CD63, MTX2, REEP4, FLNB, DERL2, NUP54, ALG14, MESD, MCL1, SLC31A2, CPSF3, SGPL1, CMBL, TPRKB, TPR, XRN2, C9orf78, ETNK1, RRM1, MATR3, COX5B, BNIP1, DHX38, UPF1, KTN1, NSDHL, RAB2B, RBM3, HACL1, WDR44, STX6, NME7, ANO10, PFDN4, RAB21, PPP1CB, KPRP, SLC46A1, LEMD3, U2AF2, UCHL5, NUMA1, PROCR, AIMP2, PDXK, PLIN3, WFS1, DENND11, TSEN34, FLNC, ARMC6, APMAP, TNPO1, SEC62, GSTM2, STX18, STING1, VTA1, DCUN1D1, TTYH2, HNRNPD, AGL, COPA, USO1, SAR1A, MPC1, CSK, SARAF, WLS, RHOG, SF3B2, UBE2I, SLC25A28, FLRT3, ADPGK, ELOC, TRABD, MTREX, SPNS1, AP1AR, COPS4, CLIC1, TACO1, MPV17, GPD2, NPM1, IFI30
